Gene lists read by software from the paper's tables and supplementary files (Rummagene). Names were converted to human gene symbols, whatever the organism studied; row order is not kept.

Genes (5): ALB, GAPDH, MT1A, MTF1, SLC39A14
Column: 12011_2023_Article_4057.nxml-Table_1-Gene_Name

Paper: PMC11442477
